Source: Rummagene, which extracts columns of genes from supplementary tables. Genes are given as human symbols even where the study used another organism, and not in the table's order.

Genes (361): MSR1 SLC7A7 SLC15A3 STK3 CCR1 SPIDR CXCL1 TNFRSF1B APOBEC1 MKI67 ITSN1 MPP1 LYZ SGSH BTK CCR2 LST1 NCF1 BCL2A1 FCGR2A RNF19B ALOX5AP IRF5 CTSB DENND1B DSN1 KHK MYO1F ABCB1 ADA FGD2 LCP2 WDFY4 SLC37A2 NFKBID SLC38A6 CCL7 POLA1 TMEM86A CLEC6A SCPEP1 CCDC88B C1QB NCF4 CSK ALOX5 TIPE2 LY86 LYVE1 GPR34 LRP6 IL16 TMEM119 DCLRE1C IRAG2 LCP1 RAB8B BLNK TWF1 LAPTM5 CASP5 DRAM1 STAG3 LGMN HPGDS TYMS GPR65 NHLRC3 SLFN12 F13A1 NCF2 CD36 IL10RA CD83 TGFBI MS4A7 TSLP CFH GMFG RRP1B PYHIN1 EML3 RPL35A DOCK8 CD14 CAPN3 FOLR2 CENPF LYL1 ACP5 RAC2 TBXAS1 CYSLTR1 MS4A6E ZSWIM6 CCL2 TLR7 SH2B3 FMO5 ARHGAP17 RAD51AP1 DNASE2 ARHGAP45 FERMT3 RNASEL ARRB2 EPSTI1 ITGB2 CTSD TUBB6 MARCKS ABHD15 C5AR1 SNX2 P2RY6 SLA ARHGAP11B PDE3B PLA2G15 CXCL16 SLC9A9 CD37 NINJ1 MAF RGS2 SLC16A6 DAB2 CFP UAP1L1 CAMK1 MKNK1 HK2 MPEG1 PLCG2 SRGAP2 ADAM33 CGAS FNIP2 HPS3 FBXW4 RGS1 WWP1 SLAMF9 CCL4 REL PLAU AGO4 TLR2 CD48 C1QA NFXL1 EHD1 SNX5 MOCOS MAML1 HVCN1 CXCL10 TNF PGAP6 ADCY7 AIM2 PACSIN2 HAVCR2 SP110 APH1B CTSS PIK3CG SKAP2 CLEC5A TREM2 MBNL1 ORAI1 MIDEAS CCDC50 PTPN18 CYBB ZC3H12C BMP2 NRROS RP2 EBI3 CLEC4A CD86 ETFBKMT LILRB4 TMEM273 CSF1R ZNF710 ANGPTL7 GPR160 FRRS1 ADRB2 IL4R TASL GNS C19orf38 HCK NFAM1 SHCBP1 C1QC CSF3R MFSD1 DENND1C LAIR1 PTPN6 NPL GPX3 CD53 TLN2 PAOX CD68 CH25H APAF1 P2RX4 AP1B1 IKZF1 LY96 COTL1 PYROXD2 SCEL TAGAP IGSF6 GINS2 SUSD1 CD300A DOCK2 SERPINB8 RAB32 CX3CR1 PTAFR SELPLG AHR P2RY12 TYROBP RCAN1 PNRC1 VCAN PIK3CD SYK HCLS1 RILPL2 IL1A CLCN5 CASS4 UGT1A5 NNT HK3 PARVG CCDC9 INPP5D PXN CREG1 IL1B FCER1G GALNT12 LRCH4 BID ABCC3 CYTH4 CTSC HMOX1 TNFSF9 OSBPL11 P2RY13 CTSZ CRADD BLVRB LAT2 GRN SASH3 MLXIPL SLC2A5 GNPDA1 CEBPA DAZAP2 PIK3R5 ZNF527 PKN1 SH3BP1 BIN2 EHD4 CASP1 WSB1 JMJD1C RAB43 HEXB LPXN PPCDC FNDC3A ITGAM NDST2 RBPJ MAPKAPK2 STAB1 SPI1 GPR183 RENBP EVI2B TUFT1 NCKAP1L KDM2B ZNF274 SGPL1 MTR NCOA3 PYCARD NAGPA IL18BP EGR2 ARSB DTX2 PLAGL2 MAN1C1 HPGD FAU CD84 MCFD2 TFEC CD200R1L SUSD3 SH2B2 TNFRSF11A BLVRA ETHE1 MILR1 ARHGAP4 ARHGAP30 P2RX7 SSH2 CRYL1 VAV1 CD163 TRIM21 PLEK HEXA DSE PF4V1 TMCO4 PRMT2IP PLD4 NFATC2 C3AR1 NLRP3 CCL24 TGFBR1 AIF1 GDF15 IRF8 TMEM106A IER5 ABCA9 RAB3IL1 DHDH NUAK2 GDPD3 CCL18 MASP2 RHOH IRAK4 RAB39A CCL8
Column: ncomms10717-s5.xlsx-Microglia_Zeisel-Microglia_cell_marker_genes_Zeisel_et_al_2015
Caption: Supplementary Data 4Tables for all neural cell type marker gene sets tested for enrichment of sex-differential expression

Genes (309): SERPINB9 SLC30A1 SLC6A20 TMEM252 SH3GLB1 SLCO5A1 EAF1 AXIN2 ASB4 KLF3 APLNR ABHD2 CLDN5 SLC6A6 LEF1 MOSPD1 SNAI2 JCAD ZAP70 EFR3B MYL12B HMCN1 PROM1 IFIT1B MMRN2 IGFBP3 FLT4 RAI14 USHBP1 ACACB CA4 ACVRL1 IER5L MAP4K2 KIF23 GABPB1 TMOD3 SMURF2 RBL1 SPTBN1 ANKRD37 LTBP4 ST6GALNAC2 SGPP2 STARD4 ARHGAP27 POLL RPS6 SCUBE2 ACER2 TPD52L1 CHD5 FLNB EGFL8 STT3A ZIC3 TPK1 SH2D3C TNFSF10 SLC25A24 KDR VEGFC BAG3 SLC3A2 C1orf54 SHROOM1 SOX18 IFNAR1 RASIP1 CXCR4 MXD4 MIDN KCNE3 HSPA12B DUSP11 IL1R1 SGMS1 ACIN1 RGL2 ATP11C PGM2 SLCO1A2 SBNO2 TTC32 PALMD CYYR1 IL2RG DEGS2 NOSTRIN KLHL5 PKN3 CRLF2 TMEM184B MACF1 CNOT6L PPFIBP1 SCARB1 SLC7A1 C16orf89 FOXQ1 INPP1 RFLNB SLC66A2 TCF7 CEP85L FBLN2 ABLIM1 CXCL12 CCDC141 CD34 CR1 B4GALT4 DISP1 KIF5B RAMP2 CTSW ISYNA1 H4C3 LATS2 HMGCS2 FAM13A TEK TCF3 DENND3 ADAMTS10 SHLD1 TAP1 RPL23 LMBR1L PCDH1 CD59 CTHRC1 TJP1 CMTM8 SPOCK2 ENG CDH5 SIGIRR CTNNB1 IGF1R VSIG10 SMC4 MEGF6 NASP KITLG PGGT1B ZFP69 PIR LAYN DEPP1 N4BP3 PROSER2 CARD10 ABCC9 UNC45B BTBD7 FBLN5 FZD6 ACKR2 SLC38A5 APBB2 CASP7 KIF26A CD2AP KLF11 SIPA1L2 SP1 MYCT1 EDN3 PCLAF ST8SIA4 ALAS1 TFRC PRKD2 TMEM88 NOXO1 PTPRR EMCN MAP3K3 TEAD2 RPS19 CDKN2B PTPRB STAP2 NAMPT SVIL HMBOX1 FBXL7 IRF9 VWA1 CLIC5 GPX7 NIBAN1 POLK RRP8 CCDC125 ADCY4 RNF125 DOK4 ADAM10 PGLYRP1 CHRNB1 CDC42EP3 PTPN12 DCUN1D3 RAPGEF4 SLC35F2 SOX4 ARHGEF5 RPL11 RHBDL2 CCHCR1 LRRC8C GIMAP4 GPCPD1 TSPAN18 SCARF1 BCL6B FLVCR2 RPL38 COLGALT2 STAT1 SMAD1 FLT1 FAM114A1 SOX7 STK38 SHE SLC22A8 INSR EXOC3L1 LY75 PELO MNMIP1 RECK RPS18 ERAP1 ITM2A EPHB4 ETV6 KANK3 LRCH1 HIPK3 FN1 STRA6 PSME2 TDRP CLEC1A MAN2A1 B3GNT2 EOGT PKD2 HILPDA TES VGLL4 ITPR3 PODXL LNX2 ROBO4 PRORP EDN1 LUZP1 BICRA NMI ICAM2 ARHGEF15 PCDH12 RPS26 ABCC6 DKK2 CD40 MAOA SLC7A5 FGD5 TBC1D2 HBB ABCB1 GIMAP5 GPR4 CCM2L PIEZO2 NOMO3 AKAP13 TIMELESS HEG1 GIMAP8 SEMA7A MKNK2 KANK4 SLC16A1 APCDD1 GOLIM4 ETS2 SRGAP1 SOX17 GATA2 LAMB1 BSG ECE1 ARL4A TAPBPL FOXL2 FYCO1 EGFL7 PGM5 C1orf115 KCNQ1 GRK5 PRND
Column: ncomms10717-s5.xlsx-Endothelial_Zeisel-Description
Caption: Supplementary Data 4Tables for all neural cell type marker gene sets tested for enrichment of sex-differential expression

Genes (311): FOXQ1 SLC6A6 SLC30A1 TTC32 PIR CTHRC1 PRORP PPFIBP1 MAP4K2 PGGT1B DENND3 TCF3 C16orf89 ADAM10 TPD52L1 EGFL8 ACIN1 IL1R1 SCARF1 BICRA PIEZO2 EXOC3L1 FZD6 SHROOM1 LATS2 PCDH12 STK38 SOX17 LAMB1 ETV6 DISP1 MKNK2 APBB2 KLF11 GPCPD1 RFLNB SHLD1 ZAP70 PELO CA4 CNOT6L TAP1 SLC38A5 LTBP4 RAMP2 SVIL EGFL7 ZIC3 NOSTRIN RASIP1 ABCC9 SLC66A2 SNAI2 KCNQ1 USHBP1 ADCY4 SLC16A1 LMBR1L PGLYRP1 SLC3A2 RPL38 FLT4 PGM5 ASB4 GIMAP8 FBLN5 IL2RG STT3A BSG MYL12B TAPBPL RPS19 GPR4 ARHGEF5 FLT1 DOK4 VSIG10 ST6GALNAC2 RPL11 SLC7A1 LRCH1 EDN1 TCF7 SOX18 CD34 APCDD1 ARHGAP27 BCL6B SLC35F2 IRF9 AKAP13 ACVRL1 TDRP PROSER2 CARD10 PIK3R6 CDKN2B POLL FLVCR2 PSME2 ISYNA1 IFIT1B KCNE3 CEP85L TNFSF10 FYCO1 CASP7 RECK CXCR4 RBL1 SMURF2 SLCO5A1 MXD4 VWA1 PRND PTPRB EDN3 NOXO1 LNX2 KLHL5 MEGF6 RPS18 HIPK3 SLC6A20 MIDN LRRC8C SCUBE2 KIF5B KIF26A PTPN12 EFR3B SOX7 ARL4A TSPAN18 CRLF2 INPP1 B3GNT2 N4BP3 HSPA12B SEMA7A BTBD7 CD59 SHE HMGCS2 MAN2A1 TEK KITLG SRGAP1 ENG SBNO2 AXIN2 PCDH1 KIF23 FLNB LEF1 KANK4 GIMAP5 RHBDL2 TEAD2 RRP8 STRA6 POLK EOGT CDC42EP3 B4GALT4 TMOD3 PCLAF EAF1 DEGS2 PROM1 ERAP1 PRKD2 SGPP2 ST8SIA4 ALAS1 TIMELESS SLC25A24 MOSPD1 CCM2L VEGFC KDR MNMIP1 ACKR2 C1orf54 ECE1 STAP2 CCDC141 ACACB TBC1D2 SLC22A8 CD40 CR1 TES ITPR3 MACF1 NMI IGFBP3 INSR RAPGEF4 GOLIM4 IGF1R ABCC6 RNF125 ZFP69 FGD5 CCDC125 VGLL4 UNC45B PKD2 SLC7A5 TPK1 ACER2 ABCB1 FBLN2 HMCN1 CCHCR1 SPOCK2 TMEM184B GABPB1 JCAD SMAD1 CD2AP CTSW ITM2A PODXL RAI14 DEPP1 PALMD MMRN2 RGL2 SERPINB9 PTPRR H4C3 CHRNB1 STAT1 HILPDA SPTBN1 HMBOX1 SLCO1A2 LAYN C1orf115 EPHB4 SCARB1 TJP1 CLDN5 CXCL12 SGMS1 SMC4 ABHD2 ROBO4 CMTM8 NASP GPX7 FAM114A1 KLF3 CHD5 MAP3K3 MYCT1 FBXL7 NOMO3 FN1 CLIC5 STARD4 SIGIRR FAM13A RPL23 RPS6 CLEC1A GATA2 DKK2 SH3GLB1 CYYR1 ABLIM1 DCUN1D3 ANKRD37 HBB COLGALT2 KANK3 EMCN GRK5 TMEM88 APLNR ADAMTS10 TMEM252 BAG3 TFRC DACH1 CTNNB1 SH2D3C SP1 LUZP1 ARHGEF15 IER5L SOX4 SIPA1L2 ICAM2 LY75 PKN3 ATP11C ETS2 CDH5 DUSP11 PGM2 GIMAP4 NIBAN1 FOXL2 RPS26 IFNAR1 HEG1 MAOA NAMPT
Column: ncomms10717-s5.xlsx-Endothelial_Zeisel-Endothelial_cell_marker_genes_Zeisel_et_al_2015
Caption: Supplementary Data 4Tables for all neural cell type marker gene sets tested for enrichment of sex-differential expression

Genes (396): LRRC23 PHYKPL CEP128 MEIG1 MYO5C DNAAF4 STK36 DNAAF19 PLAAT1 PARP16 CFAP91 IGF2 SLC43A3 NIPAL2 DYNLT5 GLB1L2 TMPRSS7 LRGUK CSAD HSP90AA1 COL7A1 TUBB4B UBA6 CLDN1 ACOT1 EPCIP H2AZ2 COX6B2 FOXJ1 ZNF185 DCHS1 NEK11 CLXN SPATA6 C20orf96 OTX1 CCDC87 C10orf105 FAM227A TGIF2 CFAP263 HMGA2 ALMS1 MYBL2 PPP1R42 LRRC9 TEX9 CFAP418 ODAD1 IFIT3 FAM221A DCDC2 CCDC40 TWIST2 DMKN MAP3K21 CAPSL DNAH7 ANKRD42 DHX40 ABCA4 DNAAF1 AEBP1 SERINC2 PTPN21 TSPAN6 CFAP65 CFAP206 MAP10 KLKB1 CRB2 HIPK1 GNAI3 DYNC2LI1 KATNAL2 DNAH10 DNAH6 EFCAB10 DUSP18 TMEM108 MDH1B RSPH3 FLNC H3C15 CFAP300 FHAD1 GRAMD1C DYNLRB2 EFCAB7 GCHFR COL9A1 ZMYND10 LIAT1 CCDC30 PSTPIP1 CFAP119 FGD4 TMEM107 LRATD2 FANK1 ZC2HC1C XYLB FBLN7 AKIP1 NUDC WDR31 LRRC71 TTR HSPA2 CCDC148 CA12 JUND PUS7 NPPC CLEC3B CPNE2 SPATA24 IFT70B FBXO10 NTHL1 SOCS1 ENKUR TOGARAM2 KREMEN1 FAM216B LYPLA2 SLC26A3 SPEF2 SAXO4 CFAP96 N4BP2 C20orf173 DAW1 CCDC146 TMT1A DDO ETFA ZNF786 SLC29A4 RSPH1 COX7A1 LRRIQ1 RIIAD1 TRIM68 LAMA3 CIMAP1B CMTM4 HTR1B SLC26A2 DPCD UCMA S100A6 COL5A2 CDR2 HSPB6 SSH1 GKAP1 BBOF1 TP53I13 CELSR1 PCOLCE2 SYT10 STXBP4 C9orf50 DRC8 MYB RUVBL2 RPGR CENPO MYCBP MAGEH1 GADD45G KLHDC9 ACAD10 DRC1 CRYGN DRC3 KIF6 SCN7A SPA17 MNS1 MRO ACE NR1D1 STK33 SEC24D DRC4 DRC2 DNAI2 C11orf71 CFAP184 FBXO16 RAB42 CD55 XPC LBP DNALI1 CHEK2 DNAI4 DDX11 CCDC34 AK7 RIBC2 ELOF1 LCA5 SPEF1 HDC TCHH DMPK IQUB IFIT1B CCNO SCTR TTLL13 SLC16A12 TP63 DNAH11 MORN5 BACE2 SPINT2 DRC10 DRC9 SPMIP6 PIERCE1 ARMC3 LRRC43 RHBDD1 DNAAF11 PPIL6 DNAI7 FLVCR1 FHIP1A RFX3 TMEM220 CDKL4 INTU NPHP1 BPHL MORN1 DBP IQCK MAK RLN2 COL6A5 TMEM216 CFAP299 WDR35 NMB ERICH2 FNDC1 C22orf23 UBXN10 TCP11L2 DYNLT4 SP7 NIN BDH2 MKS1 IRAK3 NME5 C1QTNF5 VWA3A TANGO6 SORD TTLL9 TBCEL PDE1C FIBIN PARD6G KIF26B DNAI1 DNAH9 PLA2G5 SMOC1 CNMD ROPN1L GARIN4 CROCC PLIN5 POSTN MLF1 EXT1 SMAD5 UNG SFRP1 KIAA2012 IL17RC PLSCR2 GALK2 DNMBP DBI CD109 KRT15 PIH1D2 NTAQ1 FAM78A RSPH4A VIT SKI KIF9 SPATA6L CCDC81 ELMOD3 SPATA33 LRRC46 STPG1 CCDC17 PRLR ZCCHC4 FHL1 EMB B9D1 CFAP100 NEK5 CCDC180 UBXN11 ST8SIA2 SPAG8 COL6A2 ZNF395 FHL3 CIMAP3 LGALS3 SLC2A12 DNAH1 RSPH9 RDH10 CFAP276 P2RX6 SOSTDC1 DNAJC3 EFHC1 SPAG17 MYO7A REST SAXO6 TTC34 PRDX4 AK8 APEH UPP1 PER2 ANXA11 COL8A2 TRPM3 GDF11 RTL5 PAWR C7orf57 ASCC1 BICC1 OTUD1 OSCP1 RAB11FIP4 CFAP95 ADAMTS20 TSGA10 PLPP1 CCDC122 DNAH5 HYCC1 TTC12 CETN2 PYGL OGN STYXL1 PLAGL1 HMGN1 RARB KL TTC8 DRC11 SERPINB1 DNAH2 SPATA17 TOB1 SULF1 KIF27 DRC12 SLC39A13 BTBD8 TEKT1 RFX2 CCDC89 ARVCF CATSPERG ENO4 CNN3 H1-3 WNT11 COL1A1 SLC22A4 CHCHD10 LAPTM4A DSG2 DNAJA4
Column: ncomms10717-s5.xlsx-Ependymal_Zeisel-Description
Caption: Supplementary Data 4Tables for all neural cell type marker gene sets tested for enrichment of sex-differential expression

Genes (394): PLA2G5 IFIT1B MAP10 ZNF185 CCDC148 STK33 SFRP1 C2orf81 BTBD8 DNAH7 DNAH5 SAXO4 CFAP418 PPP1R42 SPAG8 OGN TCHH OSCP1 RSPH3 CCDC180 ERICH2 SLC39A13 COL7A1 IFIT3 SOCS1 TOB1 CFAP91 REST C10orf105 CFAP96 ENKUR COL6A5 SSH1 GRAMD1C MDH1B PARP16 DRC3 TUBB4B FOXJ1 C20orf96 RLN2 DMKN RPGR FLNC PSTPIP1 NTAQ1 PCOLCE2 ABCA4 CATSPERG LRRIQ1 JUND NEK5 TP53I13 TWIST2 CIMAP1B MEIG1 LRRC43 DCHS1 DYNLT4 ELOF1 HMGN1 TTLL9 CCDC89 FAM78A TMEM107 AK7 ACAD10 ODAD1 DNAI7 SP7 DNAAF11 TTC34 CETN2 NR1D1 SPATA6 SPATA33 RAB42 DYNLRB2 DRC2 CFAP65 CNN3 FBXO16 C7orf57 SPATA6L COX7A1 STXBP4 GLB1L2 GKAP1 SLC26A2 XPC COX6B2 CD109 DUSP18 C11orf71 GDF11 FAM216B TRPM3 TMT1A TTR ARMC3 IL17RC PLAGL1 DNAJC3 TTLL13 HDC NEK11 TANGO6 HTR1B APEH CCDC146 WDR31 LRRC23 TEKT1 SPATA17 TSPAN6 DRC1 UBXN10 PIH1D2 DNAI1 PLSCR2 DRC9 TOGARAM2 STK36 CD55 LCA5 GARIN4 WDR35 CA12 NIN PLIN5 SLC43A3 KL DDX11 ZNF395 STYXL1 CFAP299 MORN5 DBI SCN7A GCHFR ENO4 SPEF2 KREMEN1 SULF1 CELSR1 TMEM108 CCDC122 NUDC TTC12 VWA3A MYB LRRC46 TSGA10 ETFA MYO7A CFAP95 SPATA24 DPCD CDKL4 FAM227A PTPN21 SERINC2 TMEM216 SAXO6 ELMOD3 DRC10 N4BP2 CCDC87 CCDC81 KIF27 GNAI3 FHAD1 ROPN1L PRLR TRIM68 FHL3 DYNLT5 DRC8 H2AZ2 DNAAF4 P2RX6 PUS7 RSPH4A OTX1 C9orf50 WNT11 SEC24D RTL5 DRC12 PPIL6 FLVCR1 EMB SLC2A12 RUVBL2 MORN1 SLC16A12 CEP128 SCTR PLAAT1 MYO5C HSP90AA1 UNG NPPC ASCC1 DNAH1 LRRC71 CCDC39 MAGEH1 DNAH10 EFCAB7 COL9A1 DSG2 HIPK1 MAK FNDC1 TCP11L2 COL1A1 SMOC1 B9D1 SPMIP6 COL6A2 TMPRSS7 LGALS3 FGD4 CDR2 RHBDD1 NME5 RFX2 STPG1 KRT15 DDO CFAP119 IGF2 CSAD CLDN1 ARVCF SLC22A4 COL8A2 CNMD DNAH6 CCDC40 SPAG17 EFCAB10 S100A6 IRAK3 KIF26B UBA6 CCNO DNALI1 DNAAF1 CFAP300 CRYGN LIAT1 EXT1 ADAMTS20 FAM221A CHCHD10 POSTN CIMAP3 CFAP276 NPHP1 SKI UCMA CFAP263 KIF9 DNAI4 OTUD1 LRGUK CAPSL ANKRD42 RFX3 EFHC1 CFAP184 SERPINB1 PRDX4 CLXN CFAP100 RARB RIBC2 SYT10 H3C15 GALK2 FBXO10 SPEF1 BDH2 DAW1 RIIAD1 SPA17 DNAH2 DNAI2 MNS1 ACE TBCEL RSPH9 AEBP1 SMAD5 DHX40 CMTM4 DYNC2LI1 PDE1C PHYKPL FHIP1A LRATD2 PAWR IQUB CCDC17 CPNE2 MRO NMB CRB2 NIPAL2 FBLN7 ACOT1 BACE2 DRC11 CHEK2 ST8SIA2 TTC8 PARD6G SOSTDC1 MYBL2 ZC2HC1C TMEM220 SLC29A4 ALMS1 FANK1 LYPLA2 BICC1 ZCCHC4 SLC26A3 NTHL1 LAPTM4A CCDC34 MLF1 CENPO VIT PIERCE1 DNAH11 COL5A2 H1-3 ZNF786 ZMYND10 DNAAF19 CROCC LAMA3 CCDC30 ANXA11 PER2 RAB11FIP4 MKS1 DBP AK8 UPP1 SPINT2 PLPP1 DNAJA4 AKIP1 BPHL HMGA2 LBP HSPA2 HSPB6 DCDC2 MYCBP KLHDC9 C20orf173 DMPK BBOF1 CLEC3B TP63 KATNAL2 TEX9 C1QTNF5 GADD45G DNMBP LRRC9 FIBIN KLKB1 HYCC1 XYLB RSPH1 UBXN11 DRC4 RDH10 C22orf23 FHL1 INTU EPCIP DNAH9 KIF6 TGIF2 IQCK PYGL SORD
Column: ncomms10717-s5.xlsx-Ependymal_Zeisel-Ependymal_cell_marker_genes_Zeisel_et_al_2015
Caption: Supplementary Data 4Tables for all neural cell type marker gene sets tested for enrichment of sex-differential expression

Genes (134): CNN1 CRISPLD2 ZBTB10 GBP6 P2RX1 GUCY1B1 CAPN15 C1QTNF7 TGFB1I1 MYLK EPHX3 SAPCD2 SERPING1 PROX2 DSTN ERRFI1 KIRREL1 PTGES3L-AARSD1 TNXB WHRN UBA2 TAGLN ITGA10 MYOM1 AOC3 HSPB2 DES MELK VSTM4 EMILIN1 ROCK1 ADAMTS8 MPRIP BMP5 MARVELD1 AMIGO2 OBSCN C12orf75 PDLIM3 SLMAP CRIP1 PLEC MYH11 PASK SGCA SUSD5 SLC19A1 TPM1 IRAG1 ZC2HC1A SIX5 COG7 OR51E2 ARGLU1 COL18A1 FBXL22 BEND3 FZD5 CTNNA3 ACCS RASL12 SAMD11 MYOCD ADCY6 ARHGAP10 DNAH8 LIPG LINGO4 PDLIM1 RCCD1 SUSD2 OR51E1 TPM2 GUCD1 CRTC3 ACTA2 NAB1 FILIP1L NEXN ADAMTS15 MAP3K7CL FGL2 TRAF3IP2 MYL9 ANO1 FLNA MND1 PDE3A EIF4E3 SLC38A11 TSHR SH3PXD2A ARID3B ARHGEF7 ITGA8 KCTD16 RASL11A DOK6 FRK ASB2 ESPL1 DENND2B GPR20 LDB3 PGF LMOD1 MOXD1 ADAMTSL1 WNT5B PHTF2 CES5A WTIP PPP1R12A PLN POLM RCN3 LGALS8 MOB2 PALLD IL34 MAP3K20 BGN SMAD6 PLCE1 ROR1 PARP8 SH3BGR FOXS1 LMNA ADAMTS16 PLIN4 TGFB3 NRIP2 FSTL1
Column: ncomms10717-s5.xlsx-Mural_Zeisel-Description
Caption: Supplementary Data 4Tables for all neural cell type marker gene sets tested for enrichment of sex-differential expression

Genes (134): TPM1 PTGES3L-AARSD1 LIPG CRISPLD2 ERRFI1 ITGA10 FGL2 FSTL1 OR51E2 LMNA CTNNA3 MYLK C12orf75 GPR20 TRABD2B TNXB MELK GUCY1B1 BEND3 CRIP1 PDLIM1 IL34 ARHGAP10 BGN IRAG1 RCCD1 MPRIP SLMAP ROR1 DOK6 DSTN EMILIN1 RASL11A TPM2 PDLIM3 TAGLN TGFB1I1 ADCY6 NRIP2 WHRN C1QTNF7 AOC3 MUSTN1 DENND2B ITGA8 PARP8 FLNA SUSD2 FBXL22 FILIP1L ARGLU1 MARVELD1 UBA2 WTIP PHTF2 FOXS1 TGFB3 NAB1 BMP5 ZBTB10 SAPCD2 AMIGO2 PALLD POLM COG7 LMOD1 CAPN15 DES ADAMTSL1 MAP3K7CL COL18A1 ANO1 RCN3 LINGO4 MOXD1 LGALS8 MYOM1 ADAMTS15 ADAMTS8 ACCS ARHGEF7 CRTC3 MYL9 SLC19A1 SH3BGR ROCK1 ARID3B OR51E1 PGF EIF4E3 WNT5B PPP1R12A ADAMTS16 EPHX3 GBP6 MYOCD MYH11 CNN1 SUSD5 ASB2 PASK CES5A RASL12 KIRREL1 SIX5 FRK SGCA KCTD16 ACTA2 MND1 GUCD1 TRAF3IP2 SMAD6 NEXN PLIN4 VSTM4 SH3PXD2A SAMD11 PLN TSHR PROX2 FZD5 PLEC DNAH8 SERPING1 ESPL1 ZC2HC1A OBSCN P2RX1 MOB2 PLCE1 SLC38A11 PDE3A LDB3
Column: ncomms10717-s5.xlsx-Mural_Zeisel-Mural_cell_marker_genes_Zeisel_et_al_2015
Caption: Supplementary Data 4Tables for all neural cell type marker gene sets tested for enrichment of sex-differential expression

Genes (151): AHI1 DMPK CNTNAP2 NLGN1 RAB39B SHANK2 NRCAM ALDH5A1 NF1 NLGN4Y ABAT PTCHD1 DIPK2A SDC2 LRFN5 GABRB3 MECP2 PLN NTNG1 RBFOX1 TSPOAP1 CDH22 APBA2 MBD3 UBE3A FBXO33 LRRC1 DMD ADORA2A SLC9A9 GALNT13 ARNT2 SYT17 DLX2 SCN2A TSC2 FMR1 LAMB1 DHCR7 CA6 MCPH1 PER1 HRAS ADRB2 NRP2 PCDH9 NRXN1 CIMAP1D PTGS2 GRIK2 CADM1 PRKN TSC1 ESR2 KCNMA1 CDKL5 DPP10 CACNA1C NBEA AR DISC1 MTF1 CTNNA3 FABP5 DLGAP2 PON1 ESRRB SHANK3 GRIN2A NTRK3 INPP1 CACNA1H FHIT MARK1 KIAA1586 CNTN4 HTR3C FEZF2 DPYD AGTR2 ASTN2 HTR1B CACNA1F CDH9 ITGB3 CYP11B1 RAI1 GLO1 HOXA1 C4B SEZ6L2 EN2 RPS6KA2 ARX ANKRD11 MAOA SCN1A NLGN3 SLC4A10 REEP3 CADPS2 AUTS2 SEMA5A STK39 DRD3 PITX1 DPP6 NPAS2 FRK SLC1A1 SLC25A12 FOXP2 MBD4 HS3ST5 OXTR MDGA2 HTR3A MYO16 RPL10 HSD11B1 SLC9A6 DLX6 GPX1 RELN NTRK1 ADA RAPGEF4 VASH1 GABRA4 UBE2H EIF4E IL1RAPL1 FBXO40 CDH10 SLC6A4 ASMT SLC6A8 RHOXF1 MET MBD1 RIMS3 PCDH10 LZTS2 OR1C1 PIK3CG GSTM1 ST7 NLGN4X ADSL ATP10A NSMCE3
Column: ncomms10717-s3.xlsx-ASD_candidates-Description
Caption: Supplementary Data 2Tables for all ASD-risk and ASD-associated gene sets tested for enrichment of sex-differential expression

Genes (153): HSD11B1 SCN2A SEZ6L2 PCDH9 RIMS3 DLX2 REEP3 RHOXF1 NTRK3 KCNMA1 AHI1 NSMCE3 CDH9 DPYD CIMAP1D MTF1 FBXO40 SDC2 SHANK2 MYO16 APBA2 SEMA5A INPP1 FRK GLO1 NLGN1 DLGAP2 DISC1 NRCAM SLC6A4 HTR1B CADPS2 CDKL5 UBE2H MDGA2 EIF4E LAMB1 NLGN4Y NTRK1 DHCR7 CTNNA3 RAI1 ADA TDO2 ARNT2 CA6 AUTS2 ALDH5A1 LZTS2 DRD3 ASMT C4B DPP6 RBFOX1 CACNA1H ADORA2A GABRB3 ITGB3 MAOA ABAT OR1C1 GRIK2 HTR3C RAB39B PLN CYP11B1 TSC1 PTGS2 ADSL DIPK2A PITX1 RAPGEF4 CADM1 DPP10 RPL10 ASTN2 AR GALNT13 SLC6A8 MCPH1 CDH10 IL1RAPL1 LRRC1 STK39 UBE3A FBXO33 SLC9A6 NLGN4X MBD3 NRP2 GSTM1 MET ANKRD11 PON1 SLC4A10 SHANK3 PCDH10 DMD OXTR TSPOAP1 GABRA4 FEZF2 NBEA HLA-A MARK1 DMPK CACNA1C FABP5 SLC9A9 CDH22 GPX1 ESRRB NPAS2 GRIN2A TSC2 NTNG1 HTR3A ESR2 MBD4 AGTR2 EN2 PER1 ATP10A RELN SLC1A1 NF1 HRAS PTCHD1 PRKN FOXP2 NRXN1 HOXA1 CNTNAP2 RPS6KA2 SCN1A CACNA1F VASH1 SYT17 CNTN4 FMR1 SLC25A12 KIAA1586 DLX6 ST7 HS3ST5 FHIT NLGN3 ARX ADRB2 PIK3CG MBD1 LRFN5 MECP2
Column: ncomms10717-s3.xlsx-ASD_candidates-ASD_candidate_and_syndromic_genes_from_SFARIGene_database_Basu_et_al_2009
Caption: Supplementary Data 2Tables for all ASD-risk and ASD-associated gene sets tested for enrichment of sex-differential expression

Genes (345): RNF146 PCSK2 AFM TMEM39B BCL11A PSMD12 ARID1B ZBED11 RNF213 ELAVL2 CBX4 OR2T10 CSTF2T L1CAM DSG3 CCDC171 PHF21A VSIG4 NUDT17 CCDC87 ANK2 CDAN1 CEP295 DHX29 YTHDC1 TBC1D23 RAI1 GIMAP8 ANO5 BST2 MUC5B TNRC18 LRP2 ACACB RP1L1 XKR6 BNIP1 BRF2 RIPPLY1 NR3C2 UPF3B USP15 NXPE4 SPDYC EIF2AK2 UNC80 OSBPL8 MDN1 PHF2 OR52M1 NOP53 KAT6A SETBP1 SRCAP LRP6 RAD21L1 IGSF3 TUSC1 SUCLG2 FER1L5 MYH2 NF1 DVL3 CCPG1 UGT1A7 SLC6A8 PCDHA13 NDST4 MED13L TRIM17 CAPN8 PSD3 ECE1 ASH1L PALS2 USP29 FAM91A1 BLTP2 TM4SF19 CHD1 TNFRSF8 P2RX5 ECM2 RPS6KA3 MYO1E NINL SHANK2 OR4C11 ATP10D FLG BTBD9 B4GALNT1 KDM5B ILF2 SORBS1 CHD2 PFKL INTS6 MEGF6 WAC CNOT3 GPRIN1 WNT7B WNT9A LMTK3 FOXP1 COL25A1 DIP2C FREM3 SETD2 DDX3X SIK3 SPINK5 PAFAH1B2 LIG3 MAP3K14 THAP5 SCAMP2 ARHGAP30 ZFP2 DNAH5 EPHB2 CMPK2 SLC25A39 CASP8AP2 SPTBN1 IFT88 ZNF614 RO60 ARVCF ETFB KDM6B SCN2A ARHGAP5 UGT1A6 CTTNBP2 FBXO11 UBR5 SLC33A2 TSPAN17 ATP1A1 LRFN2 IL17RA UGT1A1 MUC21 CYP27C1 DNMT3A MTUS1 RANBP2 RUNDC1 NEDD9 NMT1 SCUBE2 PLCD4 GALNT18 LTN1 RAB2A PDCD1 ZWILCH SPAG9 KMT5B KMT2C PINK1 UGT1A4 TCF7L2 PHF3 IFI30 UBAP2L TRPM3 PCOLCE IL3 GIGYF2 PFKFB2 SKIDA1 CTNNB1 DOCK5 GOLGA5 GIGYF1 FAM8A1 KLB KMT2E JAKMIP1 UGT1A9 AKAP9 C10orf90 TYW5 ANO9 SCP2 CIC UGT1A10 BRCA1 PTPN13 DDX60 RUNDC3B TBR1 RCBTB1 CFAP410 FARP1 OR10Z1 SYNGAP1 DIP2A LRRFIP1 STARD9 SCNN1D HOXD1 NBEA KIAA0232 BTAF1 ZFYVE26 STARD10 TRIP12 NFIA NOTCH1 KIF21A PRSS38 ZNF490 SLC7A7 NFE2L3 UBN2 IFNA10 KATNAL2 CDC42BPB NAPRT ADCY9 PTK7 LARP4B COL5A3 FBXW11 CPD DOT1L CTCF ANKRD11 MFRP UBR3 CSMD2 PNPLA7 TNRC6B DYRK1A CUBN MOV10 NCKAP1 TERF2 ADGRB1 ICE2 SH2B1 CHD8 IRF2BPL SLC38A3 MLANA KAT2B USP45 DSCAM MEMO1 MORC3 MPHOSPH8 WDR33 UNC79 CUL3 PPM1D GOPC PPP2R5D BAZ2B TRPM5 UGT1A8 AHDC1 CC2D1A CACNA2D3 NIN NUAK1 DSCAML1 POGZ FAM168B ZC3H4 NAXD CTNNA3 ACOX2 RNF38 SLC25A6 SPAST AMOTL1 GRAMD2A PER2 ZFHX3 MED13 TBL1XR1 ADAMTS9 AMBP ATP1B1 POLRMT RIMS1 SUFU C11orf24 FBH1 APBB1 VCP ADAM33 VAV3 ASAH2 CSDE1 ENTR1 CCDC66 MBD5 NRXN1 MYH10 ANKFN1 ZNF853 RPAP1 CDC23 PLEKHO1 ADNP WDFY3 IFI44L TANC2 ZNF598 S100G BRWD1 KMT2A COL6A6 HECTD1 EFCAB5 PHF7 BTN1A1 PARD3B NACC1 HIVEP3 IQGAP2 NFIB DST TLK2 MSL2 THSD7A OLFM3 SMAP2 DLL1 FCRL6 URB1 REXO1 TSPAN4 TECTA SPEN PAX5 KLHDC10 TOR1AIP2 SPATA13 METTL26
Column: ncomms10717-s3.xlsx-ASD_proDisrRDNVs-Description
Caption: Supplementary Data 2Tables for all ASD-risk and ASD-associated gene sets tested for enrichment of sex-differential expression

Genes (352): TOR1AIP2 NCKAP1 COL6A6 RAB2A NR3C2 NEDD9 FREM3 LTN1 GRAMD2A SETBP1 HECTD1 CAPN8 UBR3 CSTF2T MYH10 EFCAB5 EPHB2 PHF7 CPD IQGAP2 CTNNB1 MEGF6 REXO1 URB1 OSBPL8 SPAG9 MEMO1 UGT1A3 UBR5 ETFB SMAP2 WDR33 ANKFN1 GRIN2B UBN2 CACNA2D3 SCP2 TYW5 CBX4 STARD9 CSDE1 FBH1 NFKBIL1 IFI44L UGT1A9 AMBP SPATA13 NINL BTN1A1 DDX60 FAM91A1 NOP53 TCF7L2 ASH1L TNRC18 XKR6 KIR2DL2 GIGYF1 DNAH5 UPF3B PHF2 CCDC171 SLC7A7 ZFHX3 MORC3 PFKL MED13 SIK3 MYO1E SCN2A ARHGAP30 RIPPLY1 ADGRB1 RAD21L1 DNMT3A SPEN LRFN2 SPINK5 PSD3 TRIM17 WNT7B FER1L5 USP29 IFI30 BTBD9 AHDC1 MDN1 SPDYC PAX5 GALNT18 PER2 ZNF853 DVL3 TUSC1 IFNA10 GPRIN1 ARVCF TANC2 IFT88 NIN ZWILCH PCSK2 UGT1A7 NUDT17 PRSS38 KAT6A HOXD1 NAPRT ADAMTS9 MSL2 MTUS1 OR4C11 DIP2C IRF2BPL PHF21A PCDHA13 METTL26 PINK1 RNF38 DYRK1A TNFRSF8 LRP6 MPHOSPH8 NUAK1 BST2 KMT2E B4GALNT1 SYNGAP1 MAP3K14 PCOLCE AKAP9 CCDC66 BTAF1 RAI1 FBXW11 SRCAP ZFYVE26 RNF213 INTS6 S100G SLC33A2 BNIP1 FCRL6 JAKMIP1 PHF3 LIG3 ECM2 CIC ASAH2 PLEKHO1 CHD2 LRP2 SCAMP2 FOXP1 TBR1 SUCLG2 ILF2 RIMS1 COL5A3 KLB ADNP CDAN1 KIF21A CASP8AP2 ELAVL2 NMT1 SORBS1 RPS6KA3 SKIDA1 NF1 KDM5B MYH2 GIGYF2 GOLGA5 ATP1B1 USP45 VCP UNC80 CNOT3 SETD2 VAV3 VSIG4 TRPM3 SLC6A8 PTK7 KIAA0232 CSMD2 ZMYND11 CCDC87 SPAST GOPC STARD10 ATP10D CFAP410 MED13L SPTBN1 ANO9 OR52M1 PSMD12 CHD8 SLC38A3 ATP1A1 FLG DDX3X DHX29 UGT1A4 BAZ2B KLHDC10 C10orf90 MUC21 CEP295 CTCF ZC3H4 FARP1 CUBN TM4SF19 WAC KATNAL2 ACOX2 MOV10 ARID1B CDC42BPB AMOTL1 ADCY9 UGT1A5 KDM6B IGSF3 DOT1L CYP27C1 TBC1D23 RUNDC3B NRXN1 FAM8A1 THAP5 PPP2R5D TRIP12 TPTE BRF2 NXPE4 AFM SCUBE2 UBAP2L TRPM5 THSD7A ZFP2 IL3 CC2D1A L1CAM BCL11A BRWD1 PNPLA7 DST DSCAML1 KMT2A APBB1 KMT2C TLK2 TMEM39B CUL3 ENTR1 NFIB CTTNBP2 SHANK2 OR10Z1 WDFY3 C11orf24 USP15 MBD5 HIVEP3 RUNDC1 NFIA ANK2 PARD3B UGT1A8 TERF2 RO60 FAM168B LMTK3 UGT1A10 ECE1 NOTCH1 RCBTB1 CCPG1 KAT2B UGT1A1 UNC79 NAXD ICE2 MUC5B TSPAN4 CHD1 TECTA PLCD4 TNRC6B MLANA DOCK5 SUFU DLL1 TBL1XR1 NACC1 KMT5B LARP4B ACACB CDC23 COL25A1 PFKFB2 GIMAP8 ZNF614 RPAP1 ZBED11 ZNF598 CTNNA3 SLC25A39 ARHGAP5 NBEA IL17RA POGZ DIP2A DSG3 UGT1A6 PDCD1 MFRP SH2B1 POLRMT LRRFIP1 DSCAM ANO5 NDST4 WNT9A CMPK2 STAM TSPAN17 OLFM3 FBXO11 PTPN13 ADAM33 RP1L1 EIF2AK2 YTHDC1 BRCA1 OR2T10 RNF146 RANBP2 PPM1D ZNF490 PAFAH1B2 ANKRD11 SLC25A6 P2RX5 SCNN1D NFE2L3 BLTP2
Column: ncomms10717-s3.xlsx-ASD_proDisrRDNVs-Genes_with_protein-disrupting_rare_de_novo_variants_in_ASD_cases_Iossifov_et_al_2014
Caption: Supplementary Data 2Tables for all ASD-risk and ASD-associated gene sets tested for enrichment of sex-differential expression

Paper: PMC4762891 (part 5 of 8)
